Paper: PMC11831014
Source: Rummagene, which extracts columns of genes from supplementary tables. Genes are given as human symbols even where the study used another organism, and not in the table's order.

Column: ijwh-17-399.nxml-Table_1-Antibody
Genes (8): PAX8, TRPS1, KRT7, SOX10, TP53, WT1, PMEL, GATA3
